Gene lists read by software from the paper's tables and supplementary files (Rummagene). Names were converted to human gene symbols, whatever the organism studied; row order is not kept.

Genes (5): CCL17, CCL2, CCL27, CCL5, TSLP
Column: v1.xml-Table_2-Moiety

Paper: PMC4356214
